Source: Rummagene, which extracts columns of genes from supplementary tables. Genes are given as human symbols even where the study used another organism, and not in the table's order.

Genes (39): ADAM12, ASPN, CCDC80, CILP, CILP2, CNN1, COL10A1, COL11A1, COL14A1, COL3A1, COL6A3, COL8A1, COMP, CPXM1, CREB3L1, ELN, FBN1, FIBIN, FNDC1, GRP, GXYLT2, ISLR, ITGBL1, LOXL1, LRRC15, LRRC17, MATN3, MMP23B, NBL1, OLFML2B, P3H1, P3H4, P4HA3, PLPP4, SEPTIN11, SFRP2, SPON1, SULF1, THY1
Column: jitc-14-2-s004.xlsx-ST4-revised-Unnamed_30

Genes (26): ADH1B, C16orf89, C7, CCL2, CCN5, CHRDL1, CXCL12, CXCL3, CYGB, DCN, FBLN5, FGF7, FXYD1, GDF10, HSPB6, IL6, OGN, PAMR1, PI16, PLA2G2A, PLAC9, PTX3, RSPO3, SLIT3, TNXB, ZBTB16
Column: jitc-14-2-s004.xlsx-ST4-revised-Unnamed_31

Genes (32): C7, CAPN6, CCL2, CCL8, CEBPA, COLEC12, CXCL12, CYGB, DLK1, F10, FBLN5, FMO2, FXYD1, GADD45G, GMFG, IL6, ITM2A, KDM6B, LAMC3, LSP1, NR2F1, PDGFD, PID1, PLPP3, PTGS2, SCARA5, SNAI1, TAC1, TNFRSF10D, VCAM1, VEGFD, ZBTB16
Column: jitc-14-2-s004.xlsx-ST4-revised-Unnamed_32

Genes (27): CILP, COL10A1, COL3A1, COL6A3, COMP, CST1, CST2, EDNRA, ELN, GGT5, HES4, HTRA3, ID4, INAFM1, LAMP5, LOXL1, LRRC17, NKD2, OLFM2, OLFML2B, TGFB1, TGFB3, THBS4, THY1, TMEM204, TNFAIP6, TNN
Column: jitc-14-2-s004.xlsx-ST4-revised-Unnamed_33

Genes (34): ASPN, CCDC80, CCN5, CILP, CILP2, COL11A1, COL14A1, COL3A1, COL8A1, COMP, CPXM2, DCN, DPT, ELN, FBLN2, FIBIN, GAS1, GRP, ID4, IGF1, IGF2, ITGBL1, KERA, MMP23B, NEXN, OGN, OMD, PDGFRL, PTGER3, RARRES2, SFRP2, SFRP4, SMOC2, TMEM119
Column: jitc-14-2-s004.xlsx-ST4-revised-Unnamed_34

Genes (22): ABI3BP, C7, CCL19, CCL2, CCL8, COLEC12, CXCL10, CXCL11, CXCL13, CXCL3, CXCL9, CYP1B1, CYP7B1, EGFLAM, EMILIN1, F10, GGT5, IL34, PLXDC1, RBP5, TNFRSF4, VCAM1
Column: jitc-14-2-s004.xlsx-ST4-revised-Unnamed_35

Genes (96): ABCA9, ABI3BP, ADAMTSL1, ADH1B, ADH1C, AOX1, BEND6, BMPER, CAPN6, CCDC80, CCL11, CCN5, CD177, CEMIP, CHRDL1, CILP, CLCN4, CNTN3, COL10A1, COL11A1, COL3A1, COL6A3, COL6A6, COMP, CPXM2, CPZ, CST1, CST2, CXCL12, DCHS1, DCN, DIO2, DNM3, DPP4, DPT, EPYC, F13A1, FAT4, FBLN5, FBN1, FGF7, FGL2, FHAD1, FLNC, FLRT2, FNDC1, GABRB2, GALNT12, GALNT15, GAS1, GDF10, GREM1, GRIA3, GXYLT2, HS3ST3A1, HTRA3, IGFL2, ISLR, JCAD, KCNK2, KERA, LAMA2, LIPG, LRRC15, LSP1, MFAP4, NEGR1, NOX4, OGN, OMD, P4HA3, PDGFRA, PDGFRL, PI16, PLA2G2A, PODN, PRDM6, PRICKLE1, PTGFR, PTGS2, PTX3, RSPO3, SCARA5, SEMA3D, SFRP2, SFRP4, SLC1A7, SORCS2, SPON1, STMN2, SYNDIG1, TMEM176B, TNNT3, UST, WNT2, ZFHX4
Column: jitc-14-2-s004.xlsx-ST4-revised-Unnamed_36

Genes (412): A2M, ACAN, ACTA2, ACTC1, ACTG2, ACYP1, ADA, ADAP2, ADCY1, ADCY3, ADCY4, ADCY5, ADCY6, ADGRA2, ADGRF5, ADGRL3, ADIRF, ADRA2B, AFAP1L2, AFF2, AGRN, AGT, AKAP6, ALDOB, ANGPT1, ANGPT2, ANGPT4, ANKRD40, ANO1, ANO3, AOC3, APOLD1, ARHGAP15, ARHGAP24, ARHGAP26, ARHGAP29, ARHGDIB, ARHGEF17, ARHGEF39, ARHGEF7, ARPC1A, ARPC5, ARRDC2, ASB2, ATP10A, ATP1A2, ATP1B2, ATP2B4, ATP8B1, BAIAP2L1, BCAM, BECN1, BLOC1S1, BMP2, C12orf75, C1QTNF1, C20orf141, C20orf202, C2CD2, C3orf70, CABP1, CACNA1C, CACNB2, CALD1, CAMK2G, CAMK2N1, CAP1, CAP2, CAT, CAV1, CAV2, CBFA2T3, CBL, CCDC102B, CCDC107, CCDC141, CCDC3, CCL21, CD163L1, CD248, CD36, CD37, CD4, CDC42EP4, CDH13, CDH6, CDS2, CELSR2, CENPO, CETP, CFL2, CHMP4C, CLDN7, CLIC1, CLMN, CLTCL1, COL18A1, COX4I2, CPM, CRIP2, CS, CSPG4, CSRP2, CYP4X1, CYSLTR2, CYSTM1, DAAM2, DBNDD2, DCLK3, DENND3, DENND5A, DGKB, DGKD, DGKG, DHX16, DLC1, DLX5, DLX6, DOCK10, DOCK8, DPH3, DPY19L2, DSTN, EBF1, EDNRB, EFHD1, EFTUD2, EGFLAM, EHD2, ENPEP, ENTPD1, EPAS1, EPB41L1, EPHA3, EPHX3, EPS8, EPS8L1, ESAM, ETS1, EZR, FADS3, FAM241A, FAM76A, FCGR2A, FGD4, FGF1, FILIP1, FLT1, FOXL1, FOXN2, FRMD3, FXYD6, GAB3, GABRG1, GGTA1, GJA4, GJC1, GPBAR1, GPM6B, GPR19, GPR4, GPRC5C, GRID1, GRK3, GRK5, GUCY1A1, GUCY1A2, GUCY1B1, HAO2, HBB, HEYL, HIP1, HLA-F, HRC, HSPA2, HSPB7, HTR1F, HYAL1, IFFO2, IL7R, INKA2, INPP4B, INPP5A, IQSEC2, IRAG1, ITGA4, ITGA7, ITIH3, JADE1, JAG1, JPH2, KCNE4, KCNK17, KCNMB1, KCNQ4, KIAA0040, KIF4A, KLHL23, KLHL30, LAMA5, LARP1B, LBH, LDB3, LGALSL, LGI4, LGR6, LHFPL6, LIMD1, LINGO1, LMOD1, LRRC10B, LRRC8B, LZTS1, MAP1B, MAP2, MAP3K1, MAP3K20, MAP3K7CL, MAPRE2, MARK1, MCAM, MEF2C, MEF2D, MGAT3, MGLL, MICAL1, MKI67, MOCS1, MRTFB, MSN, MT1A, MTHFD2, MUSTN1, MYH11, MYL4, MYLIP, MYLK, MYO1B, MYOM1, MYOZ1, NAB1, NCAPH, NCF2, NCKAP5, NECTIN1, NES, NEURL1B, NFASC, NIBAN1, NID1, NIPSNAP3A, NOTCH3, NPTN, NRARP, NRIP2, NTF3, NTRK2, NUDT4, NUDT4B, OAZ2, OLFML2A, OPA3, OR51E1, OR51E2, OSTF1, P2RX1, PACSIN2, PAG1, PALD1, PARD6B, PARM1, PCDH1, PDE1A, PDE3A, PDE4C, PDE9A, PDGFA, PDGFB, PGF, PGGHG, PHF5A, PHLDA1, PIP5K1B, PLA2G4C, PLA2G5, PLCE1, PLCL1, PLN, PLXDC1, PLXND1, PMEPA1, POPDC2, PPARGC1B, PPP1R12A, PPP1R12B, PPP1R12C, PRDM16, PRKG1, PSMC5, PTEN, PTK2, PXDNL, RAB41, RAP2A, RARB, RASGRP2, RASL12, RASSF4, RBM20, RBM24, RBPMS, RBPMS2, RCSD1, RELL1, RGL3, RGS5, RGS6, RIPOR2, RIT1, ROCK1, RSU1, RUNX3, RXRG, S1PR3, SCAND1, SCN3A, SCN4B, SDHC, SELENBP1, SEMA5A, SEMA5B, SEPTIN4, SERPINI1, SGCA, SH2B3, SH2D3C, SH3KBP1, SLC16A12, SLC2A4, SLC2A6, SLC35F1, SLC38A11, SLC51B, SLC6A1, SLC6A9, SLC7A2, SLCO1C1, SLCO3A1, SMAP2, SMC6, SMG7, SMIM12, SMURF1, SNN, SNX31, SOD3, SORT1, SOX13, SPECC1, SPRY4, SPTB, SRGN, SSTR2, STARD13, STAT4, STEAP4, STIMATE-MUSTN1, STOM, STOX1, SYNGR2, SYNM, SYP, SYT11, SYTL2, TACC1, TBX15, TBX2, TDO2, TENT4B, TESC, TINAGL1, TMC4, TMEM38B, TMEM74B, TMT1B, TMX1, TNFAIP1, TNFRSF10D, TNS1, TOB2, TPPP3, TPX2, TRAK1, TRPC4, TRPC6, TRPV2, TSN, TSPAN12, TSPAN14, UBA2, UPB1, UTRN, VASP, VIPR1, WBP11, WDR44, WWP2, YPEL2, ZFHX3, ZNF239, ZNF3, ZSCAN32
Column: jitc-14-2-s004.xlsx-ST4-revised-Unnamed_37

Genes (15): ADAMTS5, C3, C4A, C4B, CLEC3B, COL14A1, DPT, EFEMP1, GSN, PCOLCE2, PLPP3, SCARA3, SVEP1, TNXB, VEGFD
Column: jitc-14-2-s004.xlsx-ST4-revised-Unnamed_38

Genes (16): ARHGDIB, CAV1, CD74, CLU, CXADR, DMKN, EZR, FTH1, HSPB1, KRT8, LGALS7, NHERF1, NKAIN4, PTGIS, SLPI, SPINT2
Column: jitc-14-2-s004.xlsx-ST4-revised-Unnamed_39

Genes (15): ACTA2, COL12A1, COL15A1, COL1A1, COL8A1, CRLF1, CTHRC1, CXCL14, SDC1, SPARCL1, TAGLN, TGFB1, THBS2, THY1, TNC
Column: jitc-14-2-s004.xlsx-ST4-revised-Unnamed_40

Genes (147): A2M, ACTA2, ACTG2, ACTN1, ADAMDEC1, ADAMTS6, AHNAK2, AOC3, AOPEP, APCDD1, APOC1, APOE, ARHGEF25, ARSI, C1QTNF2, C1R, C1S, CALD1, CAV1, CAVIN3, CBR3, CES1, CFD, CNN1, COL1A1, COL1A2, COL3A1, COL4A2, COL6A1, COL6A2, COX7A1, COXFA4, CRIP2, CRYAB, CSRP1, CSRP2, CXCL14, DCN, DES, DIO2, DPEP2, DSTN, EFEMP2, FAT4, FBLN1, FBXL7, FHL1, FLNA, FN1, GSN, HHIP, HMG20B, HSD17B6, HSPB1, IFITM3, IGFBP5, IGFBP7, ILK, IRAG1, ITGB1, KANK1, KCNE4, KCNH2, KCNMB1, LGALS1, LMOD1, LPP, LRRC17, LTBP1, LUM, MACROD2, MAMDC2, MFAP4, MFAP5, MFGE8, MMP2, MRGPRF, MXRA8, MYH11, MYL6, MYL9, MYLK, NBL1, NEXN, NPNT, NTN1, NUPR1, OSR1, PCDH7, PDGFC, PDIA5, PDLIM3, PDLIM7, PGM5, PLN, PMP22, POSTN, PPIC, PPP1R14A, PTMS, RARRES2, RBPMS, RBPMS2, RERG, S100A4, SDC2, SELENOM, SERPINF1, SERPING1, SGCA, SGCE, SLC12A8, SLMAP, SMTN, SOD3, SOSTDC1, SPARC, SPARCL1, SPESP1, SVIL, SYNPO2, SYT10, TAGLN, TBXA2R, TCEAL1, TCEAL4, TCF21, TEAD3, TGFB1I1, TGFBR3, TGM2, THSD4, TM4SF1, TMEM176B, TMEM200B, TMEM35A, TPM1, TPM2, TPPP3, TRPC6, TTLL7, TUBA1A, TUBB6, VAT1L, WFDC1, WNT2B, ZP1
Column: jitc-14-2-s004.xlsx-ST4-revised-Unnamed_41

Genes (1615): AAAS, AAGAB, AASDH, ABCA1, ABCB8, ABCC5, ABHD10, ABHD13, ABHD14A, ABHD4, ABHD8, ABRAXAS2, ACAA2, ACBD3, ACOT13, ACP2, ACSF3, ACTB, ACTN1, ACTR8, ACVR1, ACVR2A, ADAM12, ADAM19, ADAMTS12, ADAMTS2, ADCY7, ADGRA3, ADGRL1, ADI1, ADPRM, ADPRS, ADRA2A, AEBP1, AFAP1, AGL, AGPAT4, AGTRAP, AHNAK2, AIG1, AKAP11, AKAP9, AKR1A1, AKR7A2, AKT1S1, AKT2, ALAD, ALDH18A1, ALDH1B1, ALDH1L2, ALDOC, ALG1, ALG12, ALG3, ALKBH4, ALKBH7, AMDHD2, AMIGO2, AMPD2, AMZ2, ANAPC15, ANG, ANGPTL2, ANKH, ANKIB1, ANKMY2, ANKRD35, ANKS3, ANOS1, ANTKMT, ANTXR1, ANTXR2, ANXA11, ANXA4, ANXA5, AP1M1, AP1S1, AP3B1, AP3S1, AP4M1, AP5S1, APBA2, APCDD1, APH1A, APPL2, ARAP1, ARF4, ARF5, ARFGAP1, ARFIP1, ARFIP2, ARFRP1, ARHGAP1, ARHGEF19, ARHGEF25, ARHGEF40, ARHGEF9, ARL1, ARL14EP, ARL16, ARL2BP, ARL3, ARL4C, ARMC6, ARMC9, ARMCX2, ARMCX3, ARMCX6, ARMH4, ARNT, ARSA, ARSB, ARSG, ARSI, ARV1, ASB1, ASB13, ASB8, ASPN, ATAD1, ATG10, ATG4C, ATIC, ATL1, ATP10A, ATP6AP2, ATP6V1B2, ATP6V1D, ATRAID, ATXN1, AVEN, AVPI1, AXL, AZI2, AZIN2, B3GALNT1, B3GLCT, B3GNT9, B4GALT2, B4GALT4, B4GALT7, B9D1, BACC1, BACE1, BAG2, BAG4, BAIAP2L1, BBOF1, BBS4, BCAT1, BCKDHB, BEND6, BEST1, BET1, BGN, BHLHE41, BICC1, BIVM, BLCAP, BLMH, BLVRA, BMPR1A, BNC2, BNIP1, BOK, BORCS7, BPHL, BRCC3, BRD3, BRD3OS, BRF2, BST1, BTBD19, BTN3A1, C11orf24, C11orf68, C12orf76, C14orf132, C15orf61, C18orf32, C19orf12, C19orf25, C1QTNF3, C1QTNF4, C1QTNF6, C1orf198, C1orf216, C20orf96, C2orf69, C3orf38, C5orf15, C5orf46, C6orf120, C6orf89, C8orf58, CACNB3, CALB2, CALD1, CALU, CAMK2D, CAMTA2, CAPG, CAPN2, CAPN7, CARS2, CASK, CBX1, CC2D1A, CCDC122, CCDC184, CCDC34, CCDC74A, CCDC8, CCDC90B, CCDC91, CCDC92, CCL26, CCND2, CCNG2, CCNI, CCNQ, CCPG1, CCS, CD164, CD276, CD68, CD70, CD82, CD99, CDC14B, CDC23, CDC42EP1, CDH11, CDH2, CDK14, CDK4, CDK5, CDKL5, CDKN2A, CDKN2B, CDR2, CENPP, CENPV, CEP15, CEP170B, CEP290, CEP89, CERCAM, CERS6, CES1, CETN2, CGREF1, CHAMP1, CHCHD6, CHD3, CHID1, CHKB, CHMP2B, CHMP6, CHPF, CHPF2, CHPT1, CHRD, CHRNB1, CHST14, CILK1, CKAP4, CLCN7, CLDN12, CLDN4, CLEC11A, CLIC3, CLIP3, CLN5, CLSTN1, CMBL, CMTM3, CMTM4, CNEP1R1, CNIH3, CNN2, CNN3, CNPY4, CNTLN, CNTN1, CNTN4, COG1, COG2, COG5, COG6, COG7, COL10A1, COL11A1, COL12A1, COL16A1, COL5A1, COL5A2, COL6A2, COL6A3, COL8A1, COL8A2, COMMD3, COMMD5, COMP, COPB2, COPG1, COPS7A, COPS8, COPZ1, COQ5, COQ9, COX15, COX7A2L, COXFA4, CRABP2, CREB3, CREB3L1, CRELD1, CRISPLD1, CRLS1, CROCC, CROT, CRTAP, CRY2, CRYL1, CSGALNACT2, CSRP1, CST1, CSTPP1, CTDSP2, CTHRC1, CTIF, CTSA, CTSF, CTSK, CTSO, CTSZ, CUL4A, CUL7, CYB561, CYB5R3, CYBRD1, CYP27A1, CYS1, CZIB, D2HGDH, DACT1, DACT3, DALRD3, DAP, DAPK3, DBNL, DBP, DCAF10, DCAKD, DCBLD2, DCTD, DCTN2, DCUN1D1, DDOST, DEMA1, DENND1B, DENND2B, DERL3, DESI2, DGCR2, DGCR6L, DHRS1, DHRS12, DHRS4, DHRSX, DIO2, DIP2C, DIPK1A, DKK3, DLG1, DLG5, DNAJC16, DNAJC18, DNAJC25, DNAL4, DNASE2, DNM1, DNTTIP1, DOCK5, DOCK7, DOK1, DOK5, DORIP1, DPCD, DPH2, DPM2, DPY19L1, DPY19L4, DPYSL3, DRAM1, DSE, DSEL, DSG2, DTWD1, DTX3, DUSP10, DVL3, DYNC2LI1, DYRK2, DYRK4, DZIP1, ECM2, EDIL3, EEF1AKMT1, EEF1AKMT3, EEF1G, EEIG1, EFEMP2, EFNA4, EFR3A, EFS, EHBP1, EI24, EIF5A2, ELK1, ELMOD2, ELN, ELOF1, ELP2, EMC10, EML1, EMP3, ENAH, ENO2, ENOX2, ENPP1, ENTPD4, ENTPD6, EOLA1, EOLA2, EPDR1, EPHB3, EPS15L1, EPS8L2, EPSTI1, EPYC, ERBB2, ERCC1, ERCC2, ERCC5, ERGIC1, ERGIC2, ERI3, ERLEC1, ERLIN2, ERV3-1, ETV1, ETV6, EVA1A, EXD2, EXT2, FAAP100, FADS2, FAHD2A, FAM114A1, FAM161A, FAM162A, FAM168A, FAM219B, FAM229B, FAM3A, FAM8A1, FAP, FARP1, FAS, FASN, FASTK, FAT1, FBLN2, FBN1, FBXO17, FBXO22, FBXO32, FBXO38, FBXO4, FBXO44, FBXO6, FECH, FGD6, FGF1, FGFRL1, FHIP2B, FHL3, FIBIN, FIBP, FKBP10, FKBP11, FKBP14, FKBP7, FKBP9, FN1, FNBP1, FNDC1, FNTB, FOXP4, FRMD6, FSTL1, FSTL3, FTO, FTSJ1, FUCA1, FUCA2, FUOM, FUT8, FXYD6, FZD1, FZD7, G2E3, GAA, GABARAP, GALM, GALNS, GALNT10, GALNT11, GALNT15, GALNT2, GALNT5, GAREM2, GAS6, GAS7, GBA1, GCAT, GCSH, GDE1, GDI2, GET1, GFPT1, GFPT2, GGCX, GIPC1, GJB2, GLB1, GLG1, GLI1, GLI2, GLI3, GLI4, GLIPR2, GLIS2, GLMP, GLO1, GLRB, GLT8D1, GLT8D2, GMCL1, GMPPA, GMPPB, GNB5, GNPDA2, GNPTAB, GOLGA2, GOLGA3, GOLGA5, GOLGA8B, GOLIM4, GOLM1, GOLM2, GOLT1B, GOPC, GORASP2, GPAA1, GPC1, GPC6, GPNMB, GPR107, GPR137B, GPR161, GPR180, GPR68, GPX4, GPX7, GPX8, GRAMD2B, GREM1, GSDME, GSTA4, GSTM4, GTF2H1, GTF2H2, GTF3C1, GUCY1A1, GULP1, GXYLT2, H2AC25, HACD1, HACD4, HACL2, HAGHL, HAND2, HCFC1R1, HDAC10, HDAC11, HDAC3, HDDC2, HDHD2, HDHD3, HDLBP, HEBP1, HECTD2, HEPH, HEXB, HIC1, HLTF, HMCN1, HMGA2, HMGCL, HMGXB3, HNMT, HOMER1, HOPX, HOXA10, HOXA11, HOXA5, HOXB2, HOXB6, HS3ST3A1, HS3ST3B1, HSBP1L1, HSD17B14, HSD17B6, HSD3B7, HTRA1, HTRA3, IAH1, IBTK, ICAM3, ID3, IDS, IDUA, IER5L, IFFO1, IFI27L2, IFI6, IFT22, IFT52, IGF1R, IGFBP6, IGFL2, IKBIP, IL17RC, IL27RA, ILK, IMMP1L, ING4, INHBA, INPPL1, IPO4, IQCB1, IQSEC2, IRAG1, IRS1, IRS2, ISLR, ISOC2, ITGA11, ITGB1, ITGB5, ITGBL1, JMJD4, JOSD2, JTB, KCNE4, KCNJ15, KCNK1, KCTD11, KDELR1, KDELR2, KDELR3, KDM4A, KDM5B, KIAA0930, KIAA1217, KIAA1755, KIF26B, KIFAP3, KIRREL1, KIZ, KLHDC2, KLHDC3, KLHL22, KLRD1, KRT7, L3HYPDH, L3MBTL3, LACC1, LAMP5, LAMTOR3, LANCL1, LAPTM4A, LDAF1, LDOC1, LEF1, LEO1, LGALS1, LGALS3, LGR4, LIMA1, LIMK1, LIMK2, LMAN1, LMAN2L, LMO4, LMO7, LNPK, LOX, LOXL1, LOXL2, LOXL3, LPIN2, LPIN3, LPP, LRATD1, LRBA, LRIG1, LRIG3, LRP1, LRP10, LRP11, LRP12, LRP3, LRRC15, LRRC37B, LRRC59, LRRC61, LRRCC1, LSAMP, LTBP1, LTBP3, LUM, LY6E, LYPLAL1, LYSET, LZTR1, MAB21L2, MACROH2A2, MAD1L1, MAFB, MAGED1, MAGED2, MAGEF1, MAGEH1, MAGOHB, MAL2, MAN1B1, MAN2B2, MANBA, MANBAL, MAP1A, MAP3K4, MAP4K5, MAP9, MAPK6, MAPRE3, MARVELD1, MAST2, MATN3, MB21D2, MBOAT2, MCEE, MCOLN1, MCRIP1, MCU, MDFI, MDFIC, MDK, MEAK7, MED11, MED27, MED8, MEGF6, MEIS3, METRNL, METTL1, METTL22, METTL26, METTL2A, METTL2B, MEX3B, MFAP2, MFGE8, MFSD11, MGAT1, MICAL2, MICU1, MICU3, MIIP, MINDY2, MINPP1, MITF, MLLT11, MLST8, MLXIP, MMP11, MMP14, MMP7, MMUT, MOK, MORF4L1, MORF4L2, MORN2, MOSPD3, MPC1, MPI, MPST, MPZL1, MRAS, MRC2, MRGPRF, MRM2, MRNIP, MRPL23, MRPL3, MRPL30, MRPL49, MRPL55, MRPS18A, MRTFA, MSI2, MSRB1, MSRB2, MSRB3, MSTO1, MT1F, MTA3, MTCH1, MTFR1, MTFR1L, MTMR11, MTMR2, MUC1, MUC13, MUC5B, MUL1, MXRA5, MXRA7, MXRA8, MYDGF, MYH10, MYL6B, MYLK, MYO1D, MYOF, MYPOP, NAAA, NAALADL1, NABP2, NADK2, NAE1, NAGK, NAP1L3, NAT14, NAT9, NBL1, NBPF1, NBPF14, NCBP2, NCOR2, NCS1, NDN, NDRG3, NDUFA5, NDUFAF1, NDUFC2, NECAB3, NEIL2, NEK1, NEK6, NEK7, NELFA, NENF, NEO1, NEXN, NF2, NFIX, NFYB, NHLRC3, NINJ2, NIPSNAP1, NISCH, NIT1, NIT2, NLGN2, NME2, NME4, NME6, NME7, NOTCH2, NOX4, NPM3, NPRL3, NPTN, NR1D1, NRBF2, NRBP1, NSMAF, NSUN5, NT5DC2, NTM, NUCB1, NUCB2, NUDT1, NUDT11, NUDT16L1, NUDT18, NUDT2, NXN, OAT, OBSL1, OGFOD3, OLFML1, OLFML3, OMD, OPN3, ORMDL3, OSBPL5, OSBPL8, OSBPL9, OST4, OSTC, OXCT1, OXSR1, OXT, P2RX4, P3H1, P3H3, P3H4, P4HA1, P4HA2, P4HA3, P4HB, PAAF1, PACSIN3, PAK1, PALLD, PAM, PAPSS1, PAPSS2, PARD3, PARD3B, PARN, PARP8, PARVA, PCBP4, PCDH7, PCOLCE, PCTP, PCYT2, PDE4A, PDE4DIP, PDE7A, PDGFC, PDIA3, PDIA5, PDLIM2, PDLIM5, PDLIM7, PDPN, PDXDC1, PDXK, PDZRN3, PEBP1, PERP, PEX10, PEX13, PEX19, PEX2, PEX3, PEX7, PFN2, PGGT1B, PGM1, PGM3, PGRMC1, PHETA1, PHETA2, PHF13, PHF21A, PHGDH, PHLDA3, PHTF2, PI4K2A, PIAS3, PIGBOS1, PIGC, PIGT, PIGV, PIK3IP1, PIP4P2, PITHD1, PJA1, PKD1, PKD2, PKDCC, PKM, PLA2G12A, PLA2G15, PLBD2, PLD3, PLEKHA5, PLEKHF1, PLEKHJ1, PLGRKT, PLIN3, PLOD1, PLOD2, PLPP4, PLPP5, PLPPR2, PLSCR4, PLTP, PLXDC2, PLXNA3, PLXNB2, PLXNC1, PMM1, PODNL1, POFUT1, POGLUT2, POGLUT3, POLM, POLR1E, POLR1F, POLR1G, POLR2C, POLR3D, POLR3F, POMGNT1, POMGNT2, POSTN, PPFIA2, PPIL1, PPIL2, PPIL3, PPM1B, PPM1M, PPME1, PPP1CC, PPP1R11, PPP1R13L, PPP1R14B, PPP1R37, PPP2R3A, PRAF2, PRDM2, PRDM6, PRDX5, PREB, PRELP, PRICKLE1, PRICKLE2, PRKAB2, PRKACB, PRKAG1, PRKCA, PRKCI, PRKD1, PRKG1, PRKRA, PRMT7, PRPS2, PRR14L, PRR3, PRR5L, PRRC1, PRRX1, PRRX2, PRTFDC1, PSAP, PSD3, PSEN1, PSMD9, PSMG3, PTCH1, PTGES2, PTHLH, PTK7, PTN, PTPN13, PTPN21, PTPRD, PTPRF, PTPRU, PTTG1IP, PUS7L, PUSL1, PXK, PXMP2, PXYLP1, PYCR1, PYGL, PYGO1, QPRT, QSER1, R3HCC1, RAB1A, RAB23, RAB24, RAB28, RAB2A, RAB32, RAB34, RAB3IL1, RABAC1, RABGAP1L, RABL2B, RAC3, RAP2B, RARG, RARS1, RARS2, RASSF8, RBFOX2, RBP4, RCC1L, RCE1, RCL1, RCN1, RCN2, RCN3, RECK, RECQL, REG4, RETREG3, RFLNA, RFNG, RFT1, RFX1, RGMB, RGS2, RHBDD2, RHOBTB1, RHOBTB3, RHOD, RLIG1, RMP64, RNASEH2B, RNF121, RNF144A, RNF170, RNF185, RNF187, RNF207, RNF217, RNF24, RNF26, RNFT1, ROBO3, ROGDI, ROR2, RPA2, RPGRIP1L, RPN1, RPS6KC1, RRBP1, RRP7A, RSAD2, RSPH3, RSPRY1, RTL8B, RTL8C, RTN4, RUNX1, RUNX1T1, RUNX2, RUSC2, RUSF1, RYK, SALL4, SAMD11, SAMTOR, SAR1A, SC5D, SCAMP2, SCARA3, SCARF2, SCD5, SCFD1, SCMH1, SCOC, SDAD1, SDC1, SDC3, SDHAF1, SEC13, SEC22A, SEC22B, SEC23A, SEC24D, SEC31A, SEC61A1, SEC63, SELENOS, SEPTIN11, SEPTIN8, SERINC2, SERINC5, SERP1, SERPINF1, SERPING1, SERPINH1, SERTAD4, SESTD1, SEZ6L2, SFXN1, SGCB, SGCD, SGMS2, SGPL1, SGPP1, SH3PXD2A, SH3PXD2B, SHISA2, SHISA4, SHLD2, SIGMAR1, SIL1, SIPA1L1, SIRAL2, SIRT2, SLC10A3, SLC11A2, SLC12A8, SLC15A4, SLC16A1, SLC16A2, SLC16A4, SLC17A5, SLC17A9, SLC1A3, SLC20A1, SLC22A17, SLC24A3, SLC25A1, SLC25A17, SLC25A26, SLC25A43, SLC2A10, SLC2A4RG, SLC30A4, SLC30A5, SLC31A2, SLC33A1, SLC33A2, SLC35A2, SLC35B2, SLC35B3, SLC35C1, SLC35D1, SLC35F5, SLC35H1, SLC37A3, SLC38A10, SLC38A5, SLC38A6, SLC38A7, SLC39A1, SLC39A13, SLC39A6, SLC39A7, SLC41A2, SLC43A1, SLC44A1, SLC44A3, SLC49A3, SLC50A1, SLC52A2, SLC66A1, SLC66A3, SLC67A1, SLC7A7, SLIT2, SLMAP, SMARCA1, SMARCD3, SMCO4, SMIM15, SMIM20, SMIM3, SMO, SMPD1, SMYD3, SNAP47, SNAPC3, SND1, SNED1, SNRPN, SNX10, SNX11, SNX17, SNX18, SNX19, SNX21, SNX24, SNX27, SNX29, SNX7, SOCS1, SPAG16, SPARC, SPATA13, SPATA20, SPATS2L, SPECC1, SPG11, SPHK1, SPIN1, SPINT2, SPNS1, SPOCD1, SPOCK1, SPON2, SPOPL, SPPL2B, SPRYD3, SPTLC1, SRGAP2B, SRM, SRPRA, SRPRB, SRPX2, SSC5D, SSH3, SSPN, SSR3, ST3GAL3, ST6GALNAC5, STAM, STAMBPL1, STARD10, STARD3, STAT2, STK16, STK17B, STK38, STMN3, STOML1, STON1, STRA6, STT3A, STX5, STX7, STX8, STXBP5, SUCLA2, SUGCT, SULF1, SULF2, SUMF1, SUMO3, SUPT20H, SUPT3H, SURF1, SURF4, SWI5, SYDE1, SYNC, SYNDIG1, SYTL2, SYVN1, TACO1, TADA3, TAFA1, TAFA5, TAGLN, TANC2, TAOK3, TAPBP, TARS3, TASP1, TATDN3, TBC1D10A, TBC1D16, TBC1D19, TBC1D2, TBC1D8B, TBL2, TCEA3, TCEAL1, TCEAL3, TCEAL7, TCEAL8, TCEAL9, TCF12, TCIRG1, TCP11L1, TCTN1, TEAD3, TENM3, TENM4, TEX261, TFDP2, TFF1, TFG, TGDS, TGFB1I1, TGFB3, TGFBI, TGFBR1, TGIF1, THBS2, THBS3, THEMIS2, THG1L, THRA, THTPA, THUMPD2, THUMPD3, TIMCC, TIMP2, TIMP3, TK2, TLCD3A, TLN2, TM7SF3, TM9SF4, TMA16, TMED1, TMED3, TMED7, TMED9, TMEM106A, TMEM106C, TMEM126B, TMEM129, TMEM14C, TMEM167A, TMEM175, TMEM200A, TMEM200B, TMEM203, TMEM214, TMEM216, TMEM222, TMEM230, TMEM234, TMEM237, TMEM243, TMEM248, TMEM254, TMEM258, TMEM260, TMEM263, TMEM39A, TMEM41A, TMEM42, TMEM43, TMEM45A, TMEM60, TMEM64, TMEM65, TMEM68, TMEM87A, TMEM9, TMLHE, TMTC3, TMUB1, TMX2, TNC, TNFRSF12A, TNFSF11, TNFSF13B, TNFSF4, TNIK, TNKS, TNPO3, TNS3, TOLLIP, TOM1, TP53I13, TP53I3, TPCN1, TPD52L2, TPGS2, TPM1, TPM2, TPM4, TPMT, TRAF5, TRAF7, TRIL, TRIM22, TRIM59, TRIQK, TRIT1, TRPM7, TSC22D1, TSEN15, TSHZ3, TSKU, TSPAN2, TSPAN31, TSPAN5, TSPYL4, TSR2, TTC3, TTC39B, TTC8, TUBG2, TUSC1, TVP23B, TWF2, TWIST1, TWIST2, TWSG1, TXNDC15, TYW1, UBA5, UBA7, UBAC2, UBE2D4, UBE2E2, UBE2E3, UBE2L6, UBE2Q2, UBE2V2, UBL3, UBL4A, UBTD2, UBXN11, UBXN6, UCK1, UGGT2, UMAD1, UNC50, UNC93B1, UQCC1, UQCC6, UROD, UROS, USO1, USP18, USP46, VAMP7, VAV2, VCAN, VCL, VDR, VEGFB, VEZT, VGLL4, VIPAS39, VKORC1, VKORC1L1, VPS25, VPS37C, VPS41, VSNL1, VSTM4, VTA1, VTI1B, WBP1L, WDFY1, WDR12, WDR27, WDR41, WDR45, WDR55, WDR81, WHRN, WIPF1, WSB2, WWOX, XKR8, XXYLT1, XYLT1, YAP1, YIF1B, YIPF2, YIPF5, YKT6, ZBED1, ZBTB48, ZBTB8A, ZC2HC1A, ZC3H13, ZCCHC14, ZCCHC24, ZCCHC7, ZCCHC9, ZDHHC16, ZDHHC4, ZDHHC7, ZDHHC8, ZFHX4, ZFP64, ZFP90, ZFPL1, ZFTRAF1, ZKSCAN1, ZMAT3, ZMYM4, ZNF25, ZNF275, ZNF302, ZNF32, ZNF362, ZNF408, ZNF469, ZNF503, ZNF512, ZNF532, ZNF599, ZNF652, ZNF668, ZNF7, ZNF771, ZNF821, ZNF827, ZNF83
Column: jitc-14-2-s004.xlsx-ST5-revised-Supplementary_Table_5_Metagene_of_Pericyte_and_myCAF

Genes (405): ABCC9, ABI2, ACADVL, ACAN, ACHE, ACTA2, ACTR3, ADA, ADAM9, ADAMTS14, ADAMTS4, ADAP2, ADCY3, ADGRA2, ADGRE5, ADISSP, AFAP1L2, AGAP1, AGPAT5, ANGPT1, ANKRD10, ANP32A, ANXA6, APH1B, APOBEC3C, ARHGAP10, ARHGAP15, ARHGAP24, ARHGAP26, ARHGAP42, ARHGAP44, ARHGAP6, ARHGDIB, ARHGEF12, ARHGEF17, ARHGEF7, ARL3, ARPC2, ARPC3, ARPC5, ARSJ, ASAH1, ATP5F1B, AVPR1A, B3GNT2, B4GALT3, BACH1, BATF3, BCAS3, BCL2, BLOC1S1, BMP8B, BUB3, C1QTNF1, C3orf70, C3orf80, CACNA1C, CACNA1H, CALCOCO2, CAMK1, CAMK2N1, CAP1, CCDC102B, CCDC107, CCDC28B, CCL8, CCR10, CCT5, CD163L1, CD248, CD40, CDC42BPA, CDH6, CDKN1B, CEP85L, CFAP300, CHCHD10, CHN1, CHST2, CHSY1, CLIC1, CLMN, CMC2, CNNM2, CNST, CNTN4, COBLL1, COL18A1, COL5A3, COX4I2, COX7A1, COX7B, COXFA4L2, CPE, CPM, CRIP1, CRMP1, CRTC3, CSPG4, CSRNP3, CSRP2, CYBA, CYFIP2, CYP4X1, CYTH3, DAAM2, DCLK3, DEK, DENND2A, DMD, DOCK10, DPY19L2, DUSP14, EBF1, EBF2, ECM2, EFHD1, EGFLAM, EHD2, EIF3K, EMILIN2, ENPEP, EPB41L1, EPHX1, EPHX3, EPS8, FAM13C, FAM162B, FAM50A, FARP1, FAT1, FBLN7, FEZ1, FHL5, FOXC2, FOXS1, FRMD3, GAMT, GBGT1, GJC1, GLA, GNAI1, GPAT2, GPKOW, GPR176, GPR20, GPRC5C, GPSM3, GUCY1A2, GUCY1B1, GYG1, H2AJ, HAAO, HAT1, HEY2, HEYL, HIC1, HIPK2, HLA-F, HNRNPF, HOXC9, HPRT1, HRC, HSPA12A, HSPA2, HSPB2, HTATIP2, HTR1F, IFIT5, IL17B, IMPA2, ING3, INKA1, INKA2, INPP4B, IRAG1, ISYNA1, ITGA1, ITGA4, ITGA7, KCNE4, KCNJ8, KCNMB1, KCNS3, KHDRBS3, KIAA0040, KIRREL1, KLHDC8B, KNOP1, LAMB2, LAMB3, LASP1, LCP2, LDHB, LGALSL, LGI4, LIN7A, LINGO1, LURAP1L, LYPD1, LZTS1, MAGEH1, MAP1B, MAP2, MAP2K1, MAP3K7CL, MAPRE2, MEF2C, MMP16, MOB3B, MOCS1, MPRIP, MRPL32, MTHFD2, MYO1B, NAAA, NAB1, NCK2, NCKAP5, NDC80, NDRG2, NDUFA6, NDUFAF4, NDUFB1, NDUFB10, NDUFS6, NECTIN1, NFASC, NFATC4, NID1, NMD3, NOTCH3, NPNT, NR2F2, NRIP2, NTMT1, NTN4, OAZ2, ODAD3, OLFML2A, OR51E1, OSMR, OSTF1, P3H2, PABIR1, PACSIN2, PALM2AKAP2, PARD6G, PARM1, PCDH18, PCED1A, PDE1A, PDE1C, PDE3A, PDE4C, PDE8A, PDE8B, PDGFA, PDGFRB, PDZD11, PEAK1, PEAR1, PELO, PGAP1, PHLDB3, PLCE1, PLCL1, PLEKHA2, PLEKHG2, PLEKHH3, PLOD3, PLPPR4, PLXDC1, PNMA1, POPDC2, POR, PPP1CA, PRKAR1A, PRKAR1B, PRKG1, PSMA3, PSMA4, PSMD4, PTEN, PTGIR, PTK2, PTP4A1, RAB6B, RAP1B, RAP2A, RAPH1, RARB, RASD2, RASGRP2, RASL11A, RASL12, RBBP7, RBMS3, RCAN2, RCSD1, REM1, RGS5, RHBDL2, RHOQ, RMND1, RNF135, RNF152, RSU1, RTN2, S1PR3, S1PR5, SAR1B, SASH1, SCLT1, SCO2, SDC2, SDHAF3, SELENOT, SEMA5A, SEMA5B, SEPTIN4, SEPTIN7, SEPTIN8, SERPINI1, SH3BGRL, SH3RF1, SIDT2, SKA2, SLC15A4, SLC25A25, SLC75A1, SLC7A2, SLC8A1, SLCO3A1, SLX4IP, SMAP2, SMARCB1, SMC4, SMC6, SMIM10, SMIM12, SMYD2, SNX6, SOBP, SOD3, SORBS3, SORT1, SPECC1, SSBP2, SSRP1, SSTR2, STARD13, STARD4, STEAP4, SURF2, SUSD2, SYDE1, SYF2, SYNE2, SYNGR1, SYTL2, TACC1, TBX2, TEFM, TESC, TGFB2, THOP1, TINAGL1, TLE1, TLE2, TLN1, TMEM108, TMEM74B, TMF1, TMX1, TMX3, TNFRSF21, TNS3, TOB1, TRAF4, TRAK1, TRIB2, TRIP6, TRPC4, TRPC6, TRPV2, TSPAN12, TTLL7, TUSC3, UACA, UBA2, UBE2A, UQCRFS1, VASN, VASP, VPS16, VPS29, VSTM4, WBP11, WDFY2, XAB2, YWHAZ, ZEB2, ZFHX3, ZNF703
Column: jitc-14-2-s004.xlsx-ST5-revised-Unnamed_1

Paper: PMC12878449 (part 2 of 2)
